Paper: PMC9541348
Source: Rummagene, which extracts columns of genes from supplementary tables. Genes are given as human symbols even where the study used another organism, and not in the table's order.

Column: JIMD-45-981.nxml--Gene
Caption: We included 37 patients with **1**  Patient characteristicsNPC‐1NP‐C1ARSACYP27A1SLC2A1ATP7BTTPATPPAGCDHALG12PEX1ALDH5A1LIG‐3HADHA
Genes (10): ALDH5A1, ALG12, ARSA, ATP7B, CYP27A1, GCDH, HADHA, PEX1, SLC2A1, TTPA
